Paper: PMC3857287
Gene lists read by software from the paper's tables and supplementary files (Rummagene). Names were converted to human gene symbols, whatever the organism studied; row order is not kept.

Column: pone.0082833.nxml--Unnamed_0
Caption: in CaP by at least twofold both in bulk tissue and LCM–isolated cells (p≤0.02; **Table 2**)  Hypoxia-associated genes significantly overexpressed in CaP bulk tissue and samples isolated by LCMSymbolACACACDCA3CEP55CCNB1CKS2DLGAP5SLC7A1HMMRHIG2LOXMMP10MCOLN2NLNPDLIM5PSD3C20orf74FAM80ASDK1STC2SOX4TMEM200ATFF3UBE2CUBE2E3
Genes (24): ACACA, CCNB1, CDCA3, CEP55, CKS2, DLGAP5, HILPDA, HMMR, LOX, MCOLN2, MMP10, NLN, PDLIM5, PSD3, RALGAPA2, RIMKLA, SDK1, SLC7A1, SOX4, STC2, TFF3, TMEM200A, UBE2C, UBE2E3
